Paper: PMC9869173 (part 2 of 2)
Gene lists read by software from the paper's tables and supplementary files (Rummagene). Names were converted to human gene symbols, whatever the organism studied; row order is not kept.

Column: DataSheet1.xlsx-Table_S8-Unnamed_4
Caption: Click here for additional data file
Genes (1901): ADGRA3, CTSO, NSG1, EIF4A3, HSP90B1, CARMIL1, ADCY3, NTN1, CTNNBL1, RPL27, EIF4E2, KDM4A, SPTLC3, COG2, DCTN4, GALNT1, RAB2A, TNIK, RUNDC1, GCLC, LHX9, TNS3, SWSAP1, RNF180, TRIM36, ATOH8, ZNF423, ZMAT3, ICAM4, AGAP1, CACNB2, RNF157, FGF11, TMIE, CTXND1, KIF5C, TAOK1, COL14A1, PCBP3, CTNNA3, MYO3B, LUZP1, TMEM59, PREP, VAPA, USP8, SDS, SLC2A8, TMEM207, ASDURF, ZNF79, TMEM61, NT5C1A, CDH2, CALN1, TESK2, LRBA, COL3A1, NDUFB7, NAALADL2, SLC2A4RG, RAPSN, GFRAL, SMTNL1, HIVEP2, ZCCHC17, ATL1, SP9, LHB, ARFGEF2, PACS1, WWC1, FGF7, CHST14, DOCK9, HOMER1, PCK1, LYN, FCSK, AGPAT4, KCNB2, ZBTB14, GDPD4, GARNL3, DENND11, RTF2, EPHX2, ARHGDIB, REEP3, CDH8, FBXL13, GPATCH2, CA13, KHDRBS1, UQCC5, NFE2, BTD, KIAA2012, DPP9, PARVA, ZNF408, CADPS2, ZNF593, TMEM87A, RHOT1, CREBL2, RHOA, SF3A2, NIT2, NCOA4, FLT3, NEMP2, ILF2, NEBL, STK38, ZDHHC24, AGMO, RBMS3, RNPS1, TMEM208, SLC6A11, APBA1, ICAM1, MICU1, UTRN, DYRK1A, MEF2A, HMGCLL1, SHOC2, PPID, HACD2, LAPTM4B, INSIG2, SETBP1, PLD3, PRPH2, PLCH1, SLAMF6, CEP120, EPOR, HOXD3, JSRP1, IGF2BP3, LARS2, UBXN6, TFAM, ZNF76, STIM2, FAM170B, C1QTNF1, WWP1, RAB21, CCNYL1, CREB1, TMED1, PDS5B, CBFA2T2, ABCG8, ADAT3, SNPH, CADPS, FOXRED1, GAD2, GJB6, TLE6, ZNF536, ZFP62, TBCA, ENTR1, GOLGA4, FAM124A, GEMIN6, RGMB, PJA2, EDNRB, EN1, RRP15, PC, SPNS1, BEST2, ASTN2, EPB41L5, LSM7, ZMAT4, WNT1, HIPK4, SNAP25, NLGN2, PDE4DIP, PLPPR2, SPEM1, RHBDL3, C5, SPATS2, PEBP4, TANC2, NINJ1, ATRNL1, CPNE8, SACK1A, GPAT4, ADCY1, ATP6V1H, PHLDB2, SLC35D2, GRM5, MTUS1, WAPL, DIS3L2, UBAP1, TCIM, CRYBB2, CA10, KCNU1, POPDC3, DPT, GNG4, BACH2, ORC1, VPS39, IFT80, EPS15L1, WDR7, AFF3, PLCG2, USO1, QTMAN, RAD54B, ZMIZ1, VWA8, DECR1, INSC, ATP13A3, TICAM1, GALNT5, WDR41, FAIM2, EPHB3, DENND1C, SLC13A1, KY, ZNF260, GRID2, SLC39A13, RHBDD1, TXNIP, SMYD3, DUSP10, SRRM1, SMC3, CLK2, ATP13A5, STK32A, RASIP1, NIBAN2, EXOG, YLPM1, KCNH7, PLOD1, RGS14, LRSAM1, RHBDF2, TPP2, NATD1, MAPKAP1, SLC2A2, ONECUT3, NCKAP5, ALS2CL, ISX, NMB, AHDC1, RPLP0, WRAP53, CANT1, HGSNAT, GPR17, PCSK1, ERC2, FGR, KANK2, GUF1, FASTKD1, EFCAB12, INTS7, CRTAC1, FHOD1, SPACA3, FBN2, PDE7B, ZBTB46, NR2E1, WWC2, ZBTB20, ADAM12, SPICE1, MOXD1, VMO1, WSB1, MRPS23, FAT1, MAL2, SCAF8, ARPC2, ARHGAP15, MYRF, BCL2L13, RAB36, FARP1, TMEM117, SELENOW, APLP1, CCDC92, CD8B, UBE2L6, ATF7, ING2, NEGR1, TMTC1, MDN1, RPUSD2, SMIM24, CDC5L, FZR1, CA8, NCAM2, ZNF385D, LDB2, SLC12A8, LRP8, KLHL6, ADAMTS16, CYSTM1, ACER3, ERCC6L2, ELMO3, ROBO2, ZNF710, E2F1, HSPB9, YJU2, ARHGAP10, WDPCP, PIGBOS1, EBI3, NOD1, TRAK1, FLRT3, PTX3, FGF12, RGL3, MAN2C1, LRRC17, DHRS7B, MYO9A, ANKRD24, PRAG1, RAD21L1, CHN1, PTBP2, ZNF235, ARHGAP22, PTK7, AKR1D1, HERC2, TMEM176B, MYDGF, DLX4, MATK, CDH23, GRHL3, SEMA3D, TRIM44, RPS26, TIAM2, DEF6, SPIDR, SLC5A8, CRYBG3, PAXBP1, ZFAND4, WNT6, PDZRN3, TMEM200C, ARHGEF4, COL18A1, MRE11, TEX14, GLB1, ATRN, HECTD3, SLC25A17, CMYA5, SND1, SP5, MFSD6, GSK3B, COPZ1, IGSF23, COL9A1, MFAP3L, POLB, CDK14, TMEM232, SLX4IP, RPL32, LRP2, TCTA, REXO1, ZRANB3, ATP2C1, DPH6, MKX, IL21R, THRB, PGK2, GRIN2B, E2F7, RALYL, NPR3, ARL8B, DACH1, DAG1, PDE10A, SDHAF3, UBLCP1, COL11A1, HTRA1, WASF1, BTNL9, KIAA1671, TEX9, PAM, NANOS1, RNF168, DIRAS1, USP30, MCM6, ICAM5, ERP27, NPR1, PDE3A, RAB5C, USP32, TAB1, MSMB, MAF, PPARGC1A, TSPAN8, AIFM3, CDH12, CREB3L2, SIPA1L1, GDF1, SIX3, TBX19, PIK3R4, EYA4, GRM8, SLC10A7, RALGPS1, ATN1, TMEM256, ELAVL1, DHX58, APLNR, RASGEF1A, RAD21, DTNBP1, TLE5, TEX26, WDR5, PXN, SLC25A23, ZNF609, PLEKHA1, CLDN3, COL24A1, VPS13D, TOM1L1, DKK1, HPS4, CATSPER3, IL7R, BICRAL, TAF7, ST3GAL3, CENATAC, ADTRP, SPAG17, TECR, TM4SF5, ZNF283, SNX25, ALKAL1, GPBAR1, FAM171A1, XKR6, KLHL1, MRPL22, MYBPC3, UBQLNL, LRP2BP, MACF1, KCNH4, STAU1, NUP133, NAV3, PTPRN2, ANKAR, DARS1, DOP1A, CCDC182, CARD19, SOD2, HSD17B7, PIGB, CRISP1, MED27, HPDL, CCT7, FBN1, NKAIN3, CRKL, BCR, CNTNAP2, KPTN, PPFIA2, FAM120B, TAMM41, PTPN13, ZFP90, SHQ1, ALK, FDX2, IL12B, HS3ST5, DNAH2, GRIK4, MECOM, INSR, HMCN1, MC2R, CSNK1G2, CES5A, MAGOH, LYPLAL1, EXD2, SLC12A3, RPLP1, TTC39B, TRIM65, SRF, IRAG1, NXN, JAK2, AHCY, PROKR2, TIGIT, NME7, GANC, ARHGEF38, TIPE1, MTF2, HBS1L, KIT, TLR3, SYN3, MUSTN1, SUCO, PIKFYVE, MAST3, ASIC2, TFIP11, MAX, APBA2, BSN, AHI1, ALKBH2, GABRA5, LINGO2, GJA10, FAM227B, NRG3, ETV1, STAT3, GIMAP8, NR5A2, CDH9, ANKIB1, SHLD2, MINDY4, TLE2, DAP, CHST11, MRPS6, RBSN, EXOC4, PPP1R3D, SAE1, SI, IGSF21, TYR, LAMA3, TSPAN11, DCDC2, SLC9A5, FAM185A, LDLR, SRPRA, OTOL1, HOXC5, PITX1, TBC1D2, AGBL1, PPP1R14A, TK1, CATSPER4, UBE2QL1, DGKB, CLDN16, TMIGD2, TANC1, SUCLA2, TIMM13, GRIA4, GART, STXBP1, HS3ST4, NKX2-3, EPN2, SPATA24, TAF12, MMP17, NCOA2, CERS6, WNT10B, ZNF30, NPR2, SIRPB2, APPBP2, ABCC3, E2F4, TOMM70, KDM4C, ARHGAP1, RGS2, NPHS1, ZNF687, HARBI1, ASPA, FAM217B, USP40, APC2, FUT8, SRSF7, DNMT1, ACSS3, DNAH10, KDM3B, GRPEL2, TEF, XXYLT1, LALBA, LHX5, BRMS1L, SH2B3, ROR2, ARF3, ENO2, PDE8B, ARFGEF1, DLG1, CCNE2, PCLO, GRSF1, CFAP263, SPC24, MUC2, NSFL1C, SIGMAR1, UNC5A, CARD14, VTA1, KCNG2, PAX6, ZBTB7A, CCL25, CALB1, CDH18, EPHA6, ARFGEF3, EGLN1, MTIF2, AFAP1L1, CLSTN2, RPL12, DOCK4, SLC26A7, DISP1, SLC4A4, PKLR, GPR108, WBP2, GNPDA2, MRPL54, EPS8, FSIP1, CNTN5, INSM2, DDN, GSDME, FBLN1, RINT1, SLC66A2, TMEM174, AGBL4, ASAP2, TP73, WSCD1, NF1, RD3, SORBS1, AMH, PKNOX2, STIMATE, TMEM233, AVIL, SEMA5A, CDH4, COMP, GRB2, NKD2, CAPSL, TNK1, AMBRA1, DDX46, CRYBG1, GPRC5D, PDZD8, MEF2C, CKAP5, STEAP4, EIF3A, DTX4, PLEKHG1, SUPT20H, VSIR, INTS8, SLC38A1, RFX5, LITAF, KCNH3, REEP2, DISP3, LRTM3, TLK2, RPS27A, STAB1, CAMK2D, GRXCR2, TRIM2, LRRC23, NECAB3, UBR4, ZGLP1, BMP5, IRX6, UBR3, RP1, RSPH4A, PROB1, GRIK1, AFG1L, VASH2, CCK, POU2AF3, TMEM109, CAMTA1, GATA2, CD96, ZC3H7B, ARFGAP3, DNHD1, KCTD10, HSPA4L, NDRG3, CACNA1A, PRKAG2, TNRC6C, FABP3, NCALD, SYN2, MTUS2, LCLAT1, LRP1B, KCNJ13, KSR2, CNOT6, CTBP2, HJV, CRYBB3, SMU1, HSBP1L1, MAP3K2, OTOA, AAMP, PDC, APBA3, FHIT, FGF14, RNF220, PHF21A, GLIS3, AGK, TRAPPC4, EFNB3, RAX2, MGAT4C, VPS26B, CPNE5, USP54, LRRTM4, CTU1, CHMP3, SSBP2, CDH26, ANKRD2, KPNA5, SPOCK1, ADRA1D, CPPED1, AMT, GAA, NAE1, SPRY2, RUVBL2, IL11RA, SRPK1, MMS19, SPI1, BAZ2B, ZNF341, ASAP1, ZNF366, TMEM11, PTK2B, KLF2, KMT2C, LMAN2, CDC42SE2, NUFIP2, PPIG, UNC5C, GIMAP2, RTTN, FOXR1, AMER3, RYK, INHBA, SRRD, DOHH, KRTDAP, GATAD1, ENC1, RAB42, CNKSR1, NFIC, HAX1, ADGRL3, CACNA1E, SEC11C, LIMS2, ATP8B2, AKAP9, LAT, LHFPL3, PPP4R3A, KIF26B, FKBP11, SYNGR1, ANO10, C2CD3, AGO3, MTSS1, WDR11, DNAJC5G, MRPS25, RALGAPB, SEC31A, SPATA17, SH2D3A, TMPRSS9, STK38L, ST6GALNAC3, KCNQ5, TXNRD1, SON, CFAP299, UST, VPS16, TCEANC2, RASSF8, ASB8, ERCC3, SBF2, MPZ, CDC40, CACNA1C, METTL2A, RB1CC1, MYO3A, PIK3R5, RSBN1, ABCB5, NCOA6, GPR39, RAB12, TPT1, NIPA1, DNLZ, TENT2, UHRF1, HOGA1, FRMD4A, SEC22B, NFKBID, SDCCAG8, AQP10, TMEM170A, PHTF1, MUTYH, PAPPA2, IFI35, TTC16, MON2, AP3D1, DAZL, PXMP4, TRPV3, EFCAB10, MTCL1, DHRS9, TNFRSF12A, ZNF507, CARD9, ESR1, RPS23, GRK5, GTF3C2, KLHL29, POMK, LSM8, ETFDH, WDTC1, JMY, FDPS, TRPC4, EIF3G, DSG2, DNM2, SIK2, MAP2K2, GPRIN3, SDK1, SVOPL, LRPPRC, CIRSR, RAF1, VEPH1, DLG2, DDHD1, WDSUB1, IBTK, NLGN1, GLTPD2, FBXW8, REEP6, FAM111B, CSMD1, FAM117A, CCNDBP1, FRZB, PRXL2A, APCDD1L, TRIM54, TIMM10, SLC9A9, NUAK1, CALCOCO1, THSD4, FBXW4, CAND2, STIM1, SEL1L, TAS1R2, SECISBP2, PTPRZ1, ATG10, PBRM1, ABCA3, ENTPD6, EID3, BNIP3, TIRAP, SLC30A6, ARHGEF28, SH3BGRL3, FAH, FABP7, PRLR, PHLDA1, FSBP, SLC9A2, WWOX, PLSCR3, MCUR1, RBM33, NDRG4, BAG4, TRIP11, LGR5, SZRD1, HS3ST2, RDX, TMEM63C, JARID2, GRIK2, PCDH1, SNX3, MEGF10, PTPRD, SCD, TMEM135, SDSL, LRRC7, MSMP, MCF2L2, BICDL2, PCNX1, AK5, LSM1, RARB, RBM5, UCN, HEYL, GABPA, AFG2A, NR1I2, STAR, ALPK2, PSMC3, ARID3C, RPS25, KLHL8, RESF1, RALGAPA2, TP53, UBE2O, SVOP, METTL1, NKX6-3, NETO1, CSNK2A2, SLC30A5, SLC15A3, COPG1, RBFOX1, UBXN11, LONRF2, ECE1, RNF32, XKR4, MFN2, ARB2A, RASEF, RGS20, OSTF1, EEF1AKMT3, STK17A, PAK5, NLRC5, CA7, IL12RB1, ATP5MC2, DPP3, MICAL3, TNR, SNRNP70, TIGD2, ANAPC1, HCFC1R1, SLC9A4, NPEPPS, CEP85, ZBTB34, CNKSR3, HTR1D, EGR1, F2, ATXN10, KRABD3, JAZF1, MYO7B, CREBBP, ACTN3, PEAK1, CLDN6, CAB39, RNF24, BICDL1, MRPL37, COL22A1, COL5A2, KCNC2, ACVR1, HOXC4, CPNE2, PSMB6, THAP2, PLSCR5, PIAS4, INMT, IGFBPL1, ATP8B3, RAVER1, COL12A1, NUDT3, PTRH1, PHKB, ZNF529, HOOK2, EP400, LPCAT2, WDR3, FASLG, CDCP2, IL4R, SYNGR2, DST, KATNIP, AATF, STMN2, KIAA1328, NR3C1, ACVR2B, NAPA, BMPR1B, SGK1, BBS9, RBM28, GRXCR1, CHRM3, METTL21C, CHKA, FAM149A, NSD1, TMEM40, SPINT2, FBF1, CUX1, DDX49, LYRM9, EGFR, SMAD9, ADARB2, KLK14, KCNJ3, TSNAX, ANKRD7, UBAP2L, SLC37A3, ANP32B, TMX1, CALHM6, TAS2R5, SLC12A7, STX6, PRSS38, TCF7, DPPA2, ORC4, PCSK4, GCNT7, MYO1H, ATG13, PRDM11, CDH6, VSTM4, AUTS2, CEP43, NCOR2, CLRN3, FSTL4, COL1A2, TRAF1, EIF2B3, ITGA9, NRROS, TJP3, FADS1, DNAH6, NPY, ZC3H14, PCSK5, ZFAND3, HMGA1, TIAM1, SPSB4, PLCB4, MPC1, NICN1, TDRKH, ATP8A1, ERMN, ZNF148, MCM8, POC1A, GNG7, FLACC1, OLIG2, CCDC167, CASP8, DSCAM, SYNJ1, CD46, RAPGEF5, SPTSSB, PACRG, NOL4, PAQR9, NCF1, LRRC4C, MOB3B, RNF4, HECA, DPPA4, HOMER3, PPP1R16B, MAP2K5, CELF1, RRM1, HEMK2, ARMC9, PLEC, SCARB1, ZFHX3, DLX5, GALT, LMNB2, PI4KA, TDRD7, DUSP7, ANKRD37, ILDR1, CELF4, HDAC9, HTT, CHRNA2, CCDC192, BFAR, SIPA1L3, CLIP4, FBN3, ACSBG2, CHAF1A, NLK, ODAD3, PPP6R2, IFNAR2, IFT74, MRPL38, TINAG, LONP2, RPL10L, SLC35B1, TRPM7, SNAP29, ICAM3, MRPL13, AK8, CHRNG, PTGES3L, SYCP2, ZMYND15, STX18, PYGB, EMX2, CDK2AP1, ROGDI, SLC35F3, GLCCI1, CC2D1B, RBFOX3, HIP1, PAX7, TFEC, NKAIN2, FOXP2, LARGE1, ELOVL4, METAP1, ABT1, COL21A1, SBNO1, APBB1IP, DCTN3, ZNRF1, FECH, NUP37, PI4KB, SP8, APP, NCOA3, CUEDC1, CCDC184, KCNIP4, DISC1, GTPBP10, KCNN2, TTC39C, IL17B, FMN1, PDZRN4, PARD3B, GPR158, SHC3, GIGYF2, TRPC3, TBCC, CLEC17A, NAF1, ZSWIM2, EIF2AK3, UPK2, FEN1, PICALM, MAST2, GAS2, WNK2, RCAN1, NPBWR1, PRDX2, DRC2, NRAP, HDGFL2, DPCD, FHIP1A, DLX3, PELI1, MTO1, SNAPIN, JUNB, PLEKHB2, ZNF25, PRADC1, ZNF445, TMC8, LHPP, NOVA1, WDR73, WDR25, AKAP12, FKBP1A, ARHGAP17, TRIP10, MAMSTR, RUNDC3B, HOXD4, SPOPL, SMCO1, P2RX3, ADD1, LINGO4, KAT2A, TTC13, METTL24, RBP2, RAB18, SLC8A2, NXPH2, PCCB, DCLK3, COG4, TUBB4A, PNOC, BNC2, PUM2, KMT5B, ZNF239, RBPMS, TP63, RGS7BP, GCN1, TAS2R4, PCDH9, TMEM222, CACNA2D3, GIMAP1, ZUP1, HOXC6, ARHGEF26, TDRD9, VIPR2, GAREM1, KIF9, FKBP5, COPE, ANKRD31, SH3GLB1, TRIM62, GGCT, ITCH, NET1, PGLYRP4, ARHGAP26, MC5R, ANKS1B, PLIN3, GPAM, LRMDA, CUL3, ROBO1, PFDN1, TNFSF8, AGT, GABRG3, SPEM2, HCST, RFX7, DDX18, KLK13, IQCK, TANGO6, FOXJ1, ASH2L, BHLHE41, CSRP2, TFAP2C, LRRC58, ADGRB3, ATXN7L1, RPS6KA2, ARHGEF3, ITGA4, BID, SNAPC4, ZNF407, SEL1L3, PTPRG, NUP35, ZGPAT, DNAJC27, KCNA7, TSFM, GAS2L3, ITPR2, ELK3, LMLN, S100A3, PLCB1, ATG5, MZB1, BBS1, TRAPPC3L, BCHE, ZHX1, ZNF367, GALC, FBXO41, CRLF3, RB1, ASNSD1, L3MBTL3, XYLB, NPY1R, PROC, ZFYVE28, PRKAB1, SNRK, STYX, YAF2, TMEM102, HCN3, MOB1B, EXOC7, SCAMP4, DEF8, PPME1, FAABTP, GET3, TMEM132A, SPON1, CTDSP2, MGAT1, COL16A1, DYNC1LI1, SYNDIG1, IKBKB, BECN2, SEPTIN12, NUP205, EPM2AIP1, EML6, PLCXD2, HECW1, ST3GAL5, SLC43A1, MSI2, MYO18B, LGSN, ACACA, SIDT1, NSMCE2, RAB3GAP1, MARK2, SHLD1, NPAS3, CHRM2, ASIP, LRRC55, DCAF17, ANGPTL3, LASP1, FGFR4, SEMA4D, SENP5, SOX5, TENM4, GSG1L, CIMAP3, ESR2, RSPH14, TDG, RFXAP, ENTPD7, NCAPD3, DMRT1, ZNF792, DNAJC18, CSPP1, ARRDC5, DLGAP1, FAM13A, CLDN9, DOCK7, CD44, GADD45G, TRIM47, SPAG9, ALG2, GRB10, DRC9, CARM1, SH3BP2, MTMR3, RAPGEF2, CCDC9, TMEM273, KLHL18, PRX, FXN, TMEM39B, ERBB3, SPTA1, JMJD1C, PCNT, PAK2, IL9, PRKN, CSMD3, ZNF541, POLL, TRIP4, TRIM67, SIRAL1, PPP1R13B, PRKCSH, PPARG, ERI3, GLYR1, PACSIN2, PVR, KANK1, TMEM170B, TRERF1, FAM110D, ZNF532, LGALS3BP, PDE4D, GRB14, TAS2R3, SLC25A28, SYNE2, OPCML, PTPRA, CACNA1D, SLC24A3, DLX6, UFSP2, CEP63, CXXC4, ACTR3, DNAJB12, UMODL1, UBTD1, KIF23, EEF2, MCRS1, IQSEC1, FBXO21, GALM, SCAPER, KCNF1, CDK13, BEND6, CLHC1, TRMT11, HUNK, EPRS1, RCAN2, ASXL1, CTSC, CRB3, METTL8, NR1H4, CDH13, TBC1D23, PCDH15, RSF1, SEMA3F, AASS, MDM2, PCYOX1L, DHX36, CIB4, TRIB1, CSGALNACT2, SRC, PGM1, ACTN1, TUSC1, APOB, RORC, PDCD6IP, PTPRT, CCDC141, CCL27, TMEM176A, GPR156, AFMID, CUL9, GJB2, PIK3C2G, TAB2, HERPUD1, WNT10A, TENT4B, TMEM72, RGS6, EPB42, ADGRD1, ARHGAP27, LPP, SLC4A5, RAB11FIP4, BIN1, SHD, S100A6, ERBB4, CGAS, VAV1, DRAXIN, TRA2A, CCDC174, RRP1, MPV17, DPF1, TOX, FAM43A, GIPC2, PHETA1, XPO1, KERA, TMEM258, ALG5, HRK, HCRTR2, PTPN22, RIMS1, HOXD8, CYSLTR2, SETD3, ALDH4A1, SALL1, DSN1, JADE1, BRINP3, ENTPD1, PRSS37, CORO2A, CHIA, CD84, CSTF1, FBXO45, RUNX1, NRXN3, MAPK9, MACROD2, CCPG1, CFAP69, BBC3, FNTA, FABP2, RNFT2, CCDC146, TRNAU1AP, MLH1, RGP1, CCDC88A, RGL1, EML5, MED18, CACNA2D1, ZNF395, ADCY5, FOXK1, DONSON, FAM193A, GAB1, PLEKHH2, CDHR3, DDC, ITPKB, MBOAT2, DKK4, ARHGAP18, DKK2, KIF3A, IDH2, SLC5A3, FER, CCNY, CALHM5, KCNAB2, CADM1, PAPPA, TENM3, TRANK1, HSPH1, SENP8, TCF25, POLQ, DNAJB4, AGTRAP, PTPN4, UPF1, ASCC3, TRIR, NDST1, TECRL, QKI, ARHGEF12, WFDC1, RCE1, SDHC, GPRC5A, SHISA9, ADAMTS19, PRSS50, GALNT18, S100A5, CDKN2AIP, EPB41L4A, HACL1, JAKMIP3, ZNF804B, NFIX, ZFYVE9, KAT6A, ELP4, ATP11A, NR3C2, UGGT1, UBE3A, CNTN4, EXOSC8, CMTR1, ALDH8A1, CASS4, A4GALT, SPAG16, CAPNS2, SPOP, PGGT1B, PEX1, SSBP3, NTF4, SLC12A1, IRAG2, SEC11A, CFAP99, COPS2, USP53, RCBTB2, SGCE, NT5DC2, PMPCA, CCDC32, SMPDL3A, PLXDC2, PTPN6, CC2D2B, KIDINS220, SIN3A, CRADD, PPM1D, CEACAM19, ECPAS, CACNA1B, HOXC8, DPP10, CFAP44, TNFRSF11A, SPPL2B, SCD5, RALGAPA1, CDC27, RPL7L1, PRDX3, IRF2BPL, SLC26A8, DNAJA4, KIRREL2, CPT2, LRFN4, ABCG5, GUCY2D, INPP4B, CRYBA1, CDK5RAP2, ULK4, ZMYM2, MDFIC2, NOX4, SIPA1L2, CASP8AP2, SPAST, EIF3H, NIPA2, MALT1, NEDD4L, MRPL4, KCNT2, S100A4, DIAPH3, SMOX, FAM168B, GALNT17, MNX1, GNPNAT1, ATG7, CERS1, NEK7, HAO1, CPXM2, SKIC8, CFAP157, MYPN, CACNA1G, ASXL2, TOE1, SLC35F5, ALDH1A2, TMEM62, TMIGD1, NRP1, SFXN4, ITGA3, SRGAP3, KCNMB2, CUTC, THSD7A, AFAP1L2, TET1, GXYLT1, RGS7, PRELID2, SLC5A11, DNAJA1, THBS1, MINDY2, LRRC30, KIAA1614, CCDC83, LIME1, BPI, ESRRG, THOC6, OTP, SUCNR1
